Paper: PMC8254236
Gene lists read by software from the paper's tables and supplementary files (Rummagene). Names were converted to human gene symbols, whatever the organism studied; row order is not kept.

Column: 12885_2021_Article_8276.nxml--Unnamed_0
Caption: in the ovarian cancer cell line PEO4, derived from a poorly differentiated serous adenocarcinoma [**5**]  PITX1 and ERα ChIP-seq binding in the ovarian cancer cell line PEO4, in genes differentially expressed between stage II and stage III high-grade serous ovarian cancer samplesCHST15TSPAN1 aPPP1R14CECE1CLIC1CA12 aTMEM30BENPP4ANK1SYNPOGCLCNQO1PGK1PDGFCSERPINE2ZDHHC7DNAJB9
Genes (17): ANK1 CA12 CDC50B CHST15 CLIC1 DNAJB9 ECE1 ENPP4 GCLC NQO1 PDGFC PGK1 PPP1R14C SERPINE2 SYNPO TSPAN1 ZDHHC7

Column: 12885_2021_Article_8276.nxml--Gene
Genes (15): ANK1 CDC50B CHST15 CLIC1 DNAJB9 ECE1 ENPP4 GCLC NQO1 PDGFC PGK1 PPP1R14C SERPINE2 SYNPO ZDHHC7
